Paper: PMC3982323
Source: Rummagene, which extracts columns of genes from supplementary tables. Genes are given as human symbols even where the study used another organism, and not in the table's order.

Column: v1.xml-Table_2-Closest_gene_locus
Genes (11): AFAP1, FOXP1, FZD8, GAS7, MEIS2, PDE7B, PKHD1, RBFOX1, SLC30A8, ST3GAL1, TMCO1
